Paper: PMC9899215
Source: Rummagene, which extracts columns of genes from supplementary tables. Genes are given as human symbols even where the study used another organism, and not in the table's order.

Column: 41467_2023_36168_MOESM5_ESM.xlsx-S4a-Unnamed_0
Genes (6): ANO6, SYN1, CTSK, S100A4, NFATC1, ANXA5
